Source: Rummagene, which extracts columns of genes from supplementary tables. Genes are given as human symbols even where the study used another organism, and not in the table's order.

Genes (58): AR ATF2 ATF6 CREB3 CTCF E4F1 EHF ELF1 ELF2 ELF3 ELF4 ELF5 ELK1 ELK3 ELK4 ERF ERG ETS1 ETV1 ETV3 ETV4 ETV5 ETV6 FEV FLII FOXA1 FOXA2 FOXB1 FOXC1 FOXC2 FOXD1 FOXD2 FOXD3 FOXF2 FOXI1 FOXL1 FOXO3 FOXP1 FOXP3 GABPA GABPB1 KLF13 KLF14 KLF16 NEUROD1 NFYA NR2C2 NR3C1 NR3C2 PAX2 PGR SP1 SP2 SP3 SP4 SP8 TFCP2L1 XBP1
Column: 41467_2023_37544_MOESM4_ESM.xlsx-Sheet1-Unnamed_2
Caption: previously reported redistribution of cofactors mediates androgen-activation of AR-binding sites and repression of H3K27ac-binding enhancers**1**  Supplementary Data 1

Genes (60): ATF1 ATF2 ATF4 ATF7 BCL6 CTCF E2F6 EGR1 EGR2 EHF ELF1 ELF2 ELF3 ELF4 ELF5 ELK1 ELK3 ELK4 ERF ERG ETS1 ETV1 ETV2 ETV3 ETV4 ETV5 ETV6 FEV FLII FOXA1 FOXA2 FOXB1 FOXC2 FOXD1 FOXD2 FOXD3 FOXI1 FOXP3 GABPA GABPB1 HES5 HES7 HEY1 HEY2 JDP2 KLF13 KLF14 KLF16 MAX MNT MYC NFIB NFIX NFYA NR2C2 SIX5 SP1 SP2 SP3 SP4
Column: 41467_2023_37544_MOESM5_ESM.xlsx-Sheet2-Unnamed_2
Caption: We previously reported redistribution of cofactors mediates androgen-activation of AR-binding sites and repression of H3K**2**  Supplementary Data 2

Paper: PMC10063626
